Paper: PMC12297148
Gene lists read by software from the paper's tables and supplementary files (Rummagene). Names were converted to human gene symbols, whatever the organism studied; row order is not kept.

Column: 12672_2025_Article_3030.nxml-Table_2-Regulated_proteins
Genes (25): PIK3CA, AKT1, STAT1, CDC42, EGFR, IRF1, JUN, ERBB2, MAPK3, EGLN3, PDCD4, IKBKB, SMAD3, IFNGR1, FLT3, FOSL1, STAT3, MAPK1, RAC1, JAK1, RELA, CTNNB1, PBRM1, HIF1A, MTOR

Column: 12672_2025_3030_MOESM1_ESM.xlsx-Protein_expression-Protein2_name
Genes (101): MBD3, ALDH1A1, CRB3, NRP1, TAAR1, IL2, BCL2L11, MMP9, CDKN2A, MAP3K7, TWIST1, IGF1, IFNGR1, SOD2, IL10, CD163, PDCD1, NOTCH1, CASP3, IL6, SOD1, CTNNB1, GPX1, IRF1, IL6R, LIN28B, GPX2, BMI1, CAT, CD58, NOTCH2, KITLG, BCL2L1, VIM, MT-CO2, PTGES, SERPINB9, SLC7A11, BCL2A1, HMGA2, IFIT1, TIGAR, CCND2, CDH1, IDO1, WARS1, TNF, CD80, TXNRD2, BRD7, CD44, ADAM17, RING1, CCN2, IFITM1, EGLN3, BRCA1, MUC1, DNMT1, SOX2, CD86, PBRM1, RIGI, CCND1, POU5F1, STAT1, IL2RA, PTEN, CHI3L1, CASP9, NANOG, MMP7, BAX, CD274, VEGFA, DICER1, PLAU, FBXW7, EGFR, ICAM1, FN1, CD40, CD83, KLF4, IFIH1, G6PD, STAT3, TRAF6, ADAM10, SERPINE1, RASSF1, EZH2, SNAI1, IFNG, KDR, LGALS3, CDH2, SELP, PDGFA, ZEB1, SNAI2

Column: 12672_2025_3030_MOESM1_ESM.xlsx-Molecular_association-Protein2_name
Genes (55): MAPK8, ZBTB33, STAT3, NFE2L2, JUN, BAX, ZEB1, MET, TRAF6, FLT3, GALNT6, TP53, ERBB2, TRADD, GSK3B, HSPA4, E2F1, CDH1, EGFR, LYN, MAP3K7, CEBPB, ICAM1, CRKL, YAP1, BMI1, ARID1A, FADD, IKBKB, RELA, CAMLG, STAT1, PRKCD, FOSL1, SELE, APC, EZH2, SIGLEC9, TRAF2, PIK3R1, PRKCA, IKBKG, SRC, TWIST1, PBRM1, IRF1, FGFR3, TNFRSF1A, SH3KBP1, TCF7L2, JAK1, MAG, TCF4, HSP90AA1, LGALS3

Column: 12672_2025_3030_MOESM1_ESM.xlsx-Gene_expression-Gene_name
Genes (70): CSF2, PBRM1, CCN1, MYC, CDH1, TWIST1, ALDH1A1, STAT1, TGFBR3, IRF1, VIM, EGLN3, SNAI2, MYCN, CXCR1, IFNG, LDHA, ENO1, MAX, CXCL8, FN1, PTEN, IFNGR1, TLR9, TLR7, CDKN2A, BMI1, MAP3K7, SUZ12, IDO1, AXL, HOXC13, ZEB1, IFITM1, SNAI1, EED, MYCL, CD274, CRB3, H3-4, IFIT1, IL6, MMP1, SERPINB9, VEGFA, STAT3, RING1, NOTCH2, CCND1, MUC1, PGM2, CDH2, TRAF6, IL2, PFKFB2, SLC7A11, FBXW7, DNMT1, TNF, CCL2, EGFR, CCN2, RASSF1, BCL2L11, LGALS3, BCL2L1, BRD7, DICER1, CCND2, BCL2A1

Column: 12672_2025_3030_MOESM1_ESM.xlsx-Enzyme_catalysis-Protein_name
Genes (25): GALNT6, CTNNB1, MUC1, PIK3CA, IGF1R, MAP2K1, EGFR, MAPK14, CEBPB, SMAD3, FOSL1, ERBB2, AKT1, RELA, NFKBIA, MTOR, FLT3, PDCD4, STAT3, RPS6KB1, MAPK3, MAPK8, SMAD2, MAPK1, APC

Column: 12672_2025_3030_MOESM1_ESM.xlsx-Activation_inhibition-Protein1_name
Genes (5): FBXW7, IL6, MUC1, STAT3, TP53

Column: 12672_2025_3030_MOESM1_ESM.xlsx-Activation_inhibition-Protein2_name
Genes (27): AKT1, IRF1, PBRM1, IFNGR1, CDC42, IL6, SMAD3, NFKBIA, EGFR, FOSL1, SMAD2, STAT1, JAK1, MAPK3, MAPK8, FLT3, MUC1, RELA, PDCD4, MTOR, RAC1, MAPK1, RPS6KB1, PIK3CA, EGLN3, ERBB2, CTNNB1

Column: 12672_2025_3030_MOESM1_ESM.xlsx-Transport-Protein_name
Genes (11): BCL2L1, NFKB1, CTNNB1, MUC1, JUN, RELA, EGFR, CTNND1, STAT3, SH3KBP1, ZBTB33
